Paper: PMC12652030
Source: Rummagene, which extracts columns of genes from supplementary tables. Genes are given as human symbols even where the study used another organism, and not in the table's order.

Column: ijms-26-11066.nxml-Table_3-Let-7b-5p
Genes (35): ACVR1B ACVR1C ACVR2A ACVR2B AKT2 AKT3 APC2 BMPR1A DVL3 FZD3 FZD4 FZD9 HAND1 HOXA1 HOXB1 HOXD1 HRAS IGF1 IGF1R KRAS LEFTY1 MYC NRAS ONECUT1 PCGF3 PCGF5 PIK3CA SKIL SMAD2 SMARCAD1 STAT3 WNT1 WNT11 WNT9A WNT9B

Column: ijms-26-11066.nxml-Table_3-Let_7a-5p
Genes (40): ACVR1B ACVR1C ACVR2A ACVR2B AKT2 AKT3 APC2 BMPR1A BMPR1B DLX5 DUSP9 DVL3 FZD3 FZD4 FZD9 HAND1 HOXA1 HOXB1 HOXD1 HRAS IGF1 IGF1R KRAS LEFTY1 MAPK11 MEIS1 MYC NRAS ONECUT1 PCGF3 PCGF5 PIK3CA PIK3R1 SKIL SMAD2 SMARCAD1 STAT3 WNT1 WNT9A WNT9B

Column: ijms-26-11066.nxml-Table_3-miR_23a_3p
Genes (6): FZD5 MYC PIK3R1 SMAD3 SMAD5 STAT3

Column: ijms-26-11066.nxml-Table_3-miR-_191_5p
Genes (9): BMI1 FZD5 INHBA LIFR PCGF3 PIK3R1 SMAD2 WNT10B WNT5A

Column: ijms-26-11066.nxml-Table_3-Let_7c_5p
Genes (38): ACVR1B ACVR1C ACVR2A ACVR2B AKT2 AKT3 APC2 BMPR1A DUSP9 DVL3 FZD3 FZD4 FZD8 FZD9 HAND1 HOXA1 HOXB1 HOXD1 ID1 IGF1 IGF1R JARID2 KRAS LEFTY1 MYC NRAS ONECUT1 PCGF3 PCGF5 PIK3CA SETDB1 SKIL SMAD2 SMARCAD1 STAT3 WNT1 WNT9A WNT9B

Column: ijms-26-11066.nxml-Table_3-miR_24_3p
Genes (37): ACVR1B ACVR2B APC BMP4 BMPR1B BMPR2 DVL3 ESRRB FGF2 FGFR3 FZD4 FZD5 GSK3B ID4 IGF1 JAK1 JARID2 KAT6A MAPK14 MYC NODAL ONECUT1 PAX6 PCGF5 PCGF6 PIK3R3 RAF1 SMAD2 SMAD5 SMAD9 TCF7 WNT10A WNT11 WNT2B WNT4 WNT8B ZFHX3

Column: ijms-26-11066.nxml-Table_3-Let_7e_5p
Genes (35): ACVR1B ACVR1C ACVR2A ACVR2B AKT2 AKT3 APC2 BMPR1A DUSP9 DVL3 FZD3 FZD4 FZD9 HAND1 HOXA1 HOXB1 HOXD1 IGF1 IGF1R KAT6A KRAS LEFTY1 MYC NRAS ONECUT1 PCGF3 PCGF5 PIK3CA SKIL SMAD2 SMARCAD1 STAT3 WNT1 WNT9A WNT9B

Column: ijms-26-11066.nxml-Table_3-miR_23b_3p
Genes (43): ACVR1B ACVR1C ACVR2B BMP4 BMPR1A BMPR2 FGF2 FGFR1 FGFR2 FZD3 FZD4 FZD5 FZD7 GRB2 GSK3B HESX1 HOXA1 ID4 IGF1 INHBA INHBE ISL1 JAK1 JARID2 KRAS MAPK14 MEIS1 OTX1 PCGF1 PIK3CA PIK3CB PIK3R1 PIK3R3 RAF1 REST SKIL SMAD2 SMAD3 SMAD4 SMAD5 SMARCAD1 ZFHX3 ZIC3

Column: ijms-26-11066.nxml-Table_3-miR_103a_3p
Genes (53): ACVR1 ACVR1B ACVR1C ACVR2A ACVR2B AKT2 AKT3 APC APC2 AXIN2 BMI1 BMPR1B BMPR2 CTNNB1 DLX5 DVL1 ESRRB FGF2 FGFR1 FGFR2 FGFR3 FZD10 FZD4 FZD6 FZD7 GSK3B ID2 IGF1R INHBA INHBB JAK1 JARID2 KLF4 OTX1 PAX6 PCGF2 PCGF3 PCGF5 PIK3CD PIK3R1 PIK3R3 RAF1 REST SMAD4 SMAD5 TCF3 WNT16 WNT3A WNT4 WNT5A WNT6 WNT8B ZFHX3

Column: ijms-26-11066.nxml-Table_3-miR_1246
Genes (9): ACVR1 AXIN2 DLX5 FGFR2 FZD3 GSK3B JARID2 PIK3CA SKIL

Column: ijms-26-11066.nxml-Table_4-Target
Genes (23): ABCC3 AKT2 CCND1 CDKN1A CTNNB1 FZD4 GAPDH GATA6 HMGA2 HNF4A ID2 KLF4 KRAS MYC NANOG ONECUT1 POU5F1 PTF1A SMAD2 SMAD4 SMAD5 SOX2 SOX9
